Paper: PMC7821538
Gene lists read by software from the paper's tables and supplementary files (Rummagene). Names were converted to human gene symbols, whatever the organism studied; row order is not kept.

Column: 13287_2021_Article_2141.nxml--Gene
Caption: To evaluate the capability of RvE**1**  Specific primer sequences for quantitative RT-PCRGAPDHIL-1βIL-6TNF-αDSPPDMP1BSPChemR23BLT1
Genes (7): DSPP, CMKLR1, GAPDH, LTB4R, DMP1, IBSP, IL6
